Source: Rummagene, which extracts columns of genes from supplementary tables. Genes are given as human symbols even where the study used another organism, and not in the table's order.

Genes (15): CCL2 CCL5 CXCL10 IL10 IL13 IL15 IL17A IL1B IL2 IL4 IL5 IL6 IL7 IL9 VEGFA
Column: 13229_2017_176_MOESM1_ESM.docx-0-Cytokine
Caption: estimate the expected concentrations for the best matched standard for each cytokine (Additional file **1**)  Supplementary Information. (DOCX 3801 kb)

Genes (14): CCL2 CCL5 CXCL10 IL10 IL13 IL15 IL17A IL2 IL4 IL5 IL6 IL7 IL9 VEGFA
Column: 13229_2017_Article_176.nxml--Cytokine
Caption: Descriptive statistics for cytokine levels in plasma samples are shown in Table **2**  Cytokine median fluorescence values and rangesBasic FGFEotaxinG-CSFGM-CSFIFN-γIL-10IL-12p70IL-13IL-15IL-17AIL-1βIL-1RAIL-2IL-4IL-5IL-6IL-7IL-8IL-9IP-10MCP-1MIP-1αMIP-1βPDGF-BBRANTESTNF-αVEGF

Paper: PMC5712192
